Paper: PMC12246597
Source: Rummagene, which extracts columns of genes from supplementary tables. Genes are given as human symbols even where the study used another organism, and not in the table's order.

Column: mmc2.pdf-1-Target
Genes (13): CDX2 FMR1 KIT LHX2 MAP2 MAPT NANOG NCAM1 PAX6 POU5F1 SOX1 SOX17 TUBB3

Column: mmc2.pdf-2-Unnamed_0
Genes (46): ABCD3 AHCY AHSG ALYREF ATP5F1C CCT3 DNAJA1 EMD F2 FBL FBXW5 FXR2 HBB IMMT MAZ NTPCR PGK1 PHGDH POLDIP3 PRKDC RAN RPL13A RPL18A RPL27 RPL3 RPL5 RPL7 RPL7A RPS27 RPS27L RRBP1 SEC61B SERPINC1 SF3B2 SLC25A3 SLC25A5 SLC25A6 THBS1 TLN1 TRIM28 TUBA4A TUBB1 TUFM VDAC2 VTN ZC3HAV1

Column: mmc2.pdf-3-RPA1
Genes (38): AGK APOE ATIC C1QBP CCT7 CCT8 COXFA4 DDX20 DHCR7 DNAJA3 EHD3 EIF3C EIF4A1 F13A1 GALK1 GAPDHS HSP90B1 ILK ITIH2 NRAS PCBP1 PGRMC1 POSTN PRPF19 RAC1 RNF138 RPL15 RPL36AL RPLP0 SHROOM3 SKP1 SLC25A1 SNRPB SON STAU1 TECR TUBA1C XRCC6

Column: mmc2.pdf-4-Unnamed_0
Genes (46): C1QBP DHX30 FXR1 FXR2 HNRNPF HNRNPU IGF2BP3 ILF3 INS MAP7D1 NPM1 NUCLEOLIN PRKRA RPL10 RPL10A RPL12 RPL13 RPL13A RPL14 RPL15 RPL18 RPL18A RPL21 RPL27 RPL28 RPL3 RPL30 RPL34 RPL35A RPL36 RPL4 RPL5 RPL6 RPL7 RPL7A RPL8 RPLP2 RPS4Y1 RPS9 SRSF1 STAU1 TRIM28 VDAC1 VDAC2 XPO5 XRCC5
